Paper: PMC8987947
Gene lists read by software from the paper's tables and supplementary files (Rummagene). Names were converted to human gene symbols, whatever the organism studied; row order is not kept.

Column: ol-23-05-13278.nxml--Gene
Caption: 70°C for 10 min. The primer sequences used in the study are shown in **Table I**  Primer sequences used for reverse transcription-quantitative PCRCD209MRC1SLC40A1FOLR2GAPDH
Genes (5): CD209, FOLR2, GAPDH, MRC1, SLC40A1
